Paper: PMC5712410
Source: Rummagene, which extracts columns of genes from supplementary tables. Genes are given as human symbols even where the study used another organism, and not in the table's order.

Column: fphys-08-00947.nxml--Gene
Caption: survival analyses of the hub genes were conducted using PROGgenesV2. As shown in Table **3**  Survival of hub genes, high expression of MMP11, COL5A2, CDC25B, TOP2A, CENPF, CDCA3, TK1, TPX2, CDCA8, AEBP1, and FOXM1 were correlated with better overall survival of patients with bladder cancerMMP11COL5A2CDC25BTOP2ACENPFCDCA3TK1TPX2CDCA8AEBP1FOXM1
Genes (11): TK1, TPX2, CENPF, CDC25B, AEBP1, CDCA8, CDCA3, TOP2A, MMP11, COL5A2, FOXM1

Column: SupplementaryTables1-12.docx-0-Symbol
Caption: Gene expression profile of GSE**1**  Click here for additional data file
Genes (50): WDR62, POLQ, DSCC1, MCM10, CDCA8, CENPA, CENPE, FAP, ASPM, BUB1B, SLC2A3, AURKB, CIT, CKAP2L, NUSAP1, CDCA3, CDCA5, HROB, CDCA2, MMP11, KIF15, UBE2C, PRC1, CCNB2, KIF2C, COL5A2, CDKN3, CEP55, COL1A1, CDC25B, TOP2A, CTHRC1, FAM20C, TPX2, NCAPG, RAD54L, TK1, AURKA, CENPF, AEBP1, COXFA4L3, ESPL1, MELK, KIF4A, AUNIP, CDC45, LILRB3, SPC25, KIF23, FOXM1
